Paper: PMC13796966
Gene lists read by software from the paper's tables and supplementary files (Rummagene). Names were converted to human gene symbols, whatever the organism studied; row order is not kept.

Column: v1.xml-Table_1-Gene
Genes (25): VEGFA, ICAM1, GPX1, GOLIM4, MMP9, CEP162, CRP, MTHFR, ACE, RNLS, SELP, SOD2, GRB2, SLC2A1, STT3B, IL6, EHD3, NVL, CFH, AKR1B1, CEP135, HIF1A, APOL1, NOS3, IL10
